Gene lists read by software from the paper's tables and supplementary files (Rummagene). Names were converted to human gene symbols, whatever the organism studied; row order is not kept.

Genes (2371): AAK1 AARS1 AASDHPPT ABCC1 ABCD1 ABCD3 ABCE1 ABCF1 ABCF2 ABHD10 ABHD12 ABHD14B ABI1 ABLIM3 ABRACL ACAA1 ACAA2 ACAD9 ACADM ACADSB ACADVL ACAP2 ACAT1 ACAT2 ACBD3 ACIN1 ACLY ACO2 ACOT7 ACOT9 ACOX1 ACOX3 ACP1 ACSF2 ACSL3 ACTB ACTBL2 ACTG1 ACTL6A ACTN1 ACTN4 ACTR10 ACTR1A ACTR1B ACTR2 ACTR3 ADA ADAM10 ADAM9 ADAR ADD1 ADD3 ADGRA2 ADH5 ADIRF ADK ADPGK ADPRS ADRM1 ADSL ADSS2 AFG2A AFG3L2 AGFG1 AGK AGL AGO2 AGPS AGTRAP AHCTF1 AHCY AHCYL1 AHNAK AHNAK2 AHSA1 AIFM1 AIMP1 AIMP2 AIP AK1 AK2 AK3 AK4 AKAP12 AKAP13 AKR1A1 AKR1B1 AKR7A2 AKT1 ALAD ALCAM ALDH16A1 ALDH18A1 ALDH1A1 ALDH1B1 ALDH1L2 ALDH2 ALDH3A2 ALDH6A1 ALDH7A1 ALDH9A1 ALDOA ALDOC ALG1 ALG2 ALG5 ALMS1 ALYREF AMPD2 ANK1 ANKFY1 ANKRD13A ANKRD28 ANO10 ANO6 ANP32A ANP32E ANPEP ANXA1 ANXA11 ANXA4 ANXA5 ANXA6 ANXA7 AP1B1 AP1G1 AP1M1 AP1S1 AP2A1 AP2A2 AP2B1 AP2M1 AP3B1 AP3D1 AP3M1 AP3S1 APEH APEX1 API5 APIP APMAP APOOL APPL1 APPL2 APRT ARAP1 ARCN1 ARF4 ARF5 ARF6 ARFGAP1 ARFGEF2 ARFIP1 ARHGAP1 ARHGAP12 ARHGAP17 ARHGAP18 ARHGAP35 ARHGDIA ARHGEF1 ARHGEF10 ARHGEF17 ARHGEF18 ARHGEF2 ARHGEF7 ARID1B ARIH1 ARL1 ARL3 ARL6IP5 ARL8A ARL8B ARMC6 ARMC9 ARMH3 ARPC1A ARPC1B ARPC2 ARPC3 ARPC5 ARPC5L ARRB1 ARSA ARSB ASAH1 ASAP1 ASCC3 ASMTL ASPH ASS1 ATAD1 ATAD3A ATG16L1 ATG3 ATG4B ATG7 ATIC ATL3 ATP11C ATP13A1 ATP1B3 ATP2A2 ATP2B1 ATP2B4 ATP5F1A ATP5F1B ATP5F1C ATP5IF1 ATP5ME ATP5MG ATP5MK ATP5PB ATP5PF ATP5PO ATP6V0D1 ATP6V1A ATP6V1C1 ATP6V1D ATP6V1F ATP6V1G1 ATP6V1H ATXN10 ATXN2 ATXN2L B2M B3GLCT BABAM2 BAD BAG2 BAG3 BAG6 BANF1 BASP1 BAX BCAM BCAP29 BCAP31 BCAT1 BCAT2 BCKDHA BCL2L13 BCLAF1 BID BIN1 BLMH BLOC1S2 BLVRA BLVRB BOLA2 BOP1 BRCC3 BRIX1 BSG BTF3 BTF3L4 BUB3 BZW1 BZW2 C1QBP C1orf198 CAB39 CACYBP CAD CALD1 CALR CALU CAMK1 CAMK2D CAMK2G CAND1 CANX CAP1 CAP2 CAPG CAPN1 CAPN2 CAPNS1 CAPRIN1 CAPZA1 CAPZA2 CAPZB CARHSP1 CARM1 CARS1 CASK CASP1 CASP7 CAST CAT CAV1 CAV2 CAVIN1 CAVIN3 CBFB CBR1 CBR3 CBS CBX3 CCAR2 CCDC124 CCDC22 CCDC43 CCDC47 CCDC50 CCDC6 CCDC9 CCT2 CCT3 CCT4 CCT5 CCT6A CCT7 CCT8 CD151 CD44 CD47 CD59 CD68 CD81 CD9 CD99 CD99L2 CDC37 CDC42 CDC42BPB CDC5L CDH13 CDK4 CDK5RAP3 CDV3 CELF1 CEMIP CEP170 CERS2 CFL1 CFL2 CHCHD3 CHCHD6 CHD4 CHD9 CHID1 CHMP1A CHMP2A CHMP4B CHMP5 CHORDC1 CHP1 CIAO1 CIAO2B CISD1 CISD2 CKAP4 CKAP5 CKB CLASP1 CLCN7 CLIC1 CLIC4 CLINT1 CLIP1 CLIP2 CLPB CLPTM1 CLTA CLTB CLTC CLTCL1 CMAS CMBL CMC4 CMPK1 CNBP CNDP2 CNIH4 CNN1 CNN2 CNN3 CNOT1 CNOT12 CNOT7 CNOT9 CNP CNPY2 CNPY3 CNPY4 CNRIP1 CNTNAP1 COA3 COASY COBLL1 COG1 COG3 COG5 COL12A1 COL14A1 COL18A1 COL1A1 COL1A2 COL3A1 COL5A1 COL5A2 COL6A1 COL6A2 COL6A3 COLGALT1 COMMD2 COMMD5 COMT COPA COPB1 COPB2 COPE COPG1 COPG2 COPS2 COPS3 COPS4 COPS5 COPS6 COPS7A COPS7B COPS8 COPZ1 COPZ2 CORO1B CORO1C CORO2B COTL1 COX17 COX4I1 COX5A COX5B COX6A1 COX6C COXFA4 CPNE1 CPNE3 CPOX CPPED1 CPQ CPSF6 CPT1A CRABP2 CRELD2 CRIP1 CRK CRTAP CRYAB CRYZ CRYZL1 CS CSDE1 CSE1L CSNK2A2 CSRP1 CSRP2 CSTB CSTF1 CSTF2 CTBP1 CTBP2 CTBS CTIF CTNNA1 CTNNB1 CTNND1 CTPS1 CTSA CTSB CTSC CTSD CTSL CTSZ CTTN CUL1 CUL2 CUL3 CUL4A CUL4B CUL5 CUL9 CUTA CYB5A CYB5B CYB5R1 CYB5R2 CYB5R3 CYBRD1 CYC1 CYCS CYFIP1 CYRIB CZIB DAB2 DAD1 DAP DAP3 DARS1 DARS2 DBI DBN1 DBNL DBT DCN DCPH1 DCPS DCTD DCTN2 DCTN4 DDAH1 DDAH2 DDB1 DDOST DDX1 DDX17 DDX19A DDX3X DDX42 DDX46 DDX5 DDX6 DECR1 DEK DENR DERA DERL1 DERL2 DFFA DGKA DGLUCY DHCR24 DHCR7 DHRS3 DHRS7 DHX15 DHX29 DHX9 DIABLO DIAPH1 DIAPH2 DIP2B DKC1 DLAT DLD DLG1 DLST DNAI2 DNAJA1 DNAJA2 DNAJB1 DNAJB11 DNAJB4 DNAJC10 DNAJC13 DNAJC2 DNAJC3 DNASE1L1 DNM1 DNM1L DNM2 DNMBP DNPEP DNPH1 DOCK10 DOCK7 DOHH DOK1 DPF2 DPM1 DPP3 DPP4 DPP7 DPP9 DPYD DPYSL2 DPYSL3 DRG1 DRG2 DST DSTN DTD1 DTYMK DUSP3 DUT DYNC1H1 DYNC1I1 DYNC1I2 DYNC1LI1 DYNC1LI2 DYNLL1 DYNLL2 DYNLT1 DYNLT3 EARS2 EBP ECE1 ECH1 ECHDC1 ECHS1 ECI2 EDC4 EEA1 EEF1A2 EEF1B2 EEF1D EEF1G EEF2 EEFSEC EFHD2 EFTUD2 EGFR EHBP1 EHD1 EHD2 EHD3 EIF2A EIF2AK2 EIF2AK4 EIF2B1 EIF2B2 EIF2B3 EIF2B4 EIF2B5 EIF2S1 EIF2S2 EIF3A EIF3B EIF3D EIF3E EIF3F EIF3G EIF3H EIF3I EIF3J EIF3K EIF3L EIF3M EIF4A1 EIF4A2 EIF4A3 EIF4B EIF4E EIF4G1 EIF4G2 EIF4G3 EIF4H EIF5 EIF5B EIF6 EIPR1 ELAVL1 ELMO2 ELOB ELOC ELOVL1 ELP1 EMC1 EMC3 EMC8 EMD EMILIN1 EML2 EML4 ENAH ENG ENO1 ENO2 ENOPH1 ENPP1 ENY2 EPHA2 EPHX1 EPM2AIP1 EPN1 EPRS1 EPS15 EPS15L1 EPS8 EPS8L2 ERAP1 ERAP2 ERC1 ERCC2 ERGIC1 ERGIC3 ERH ERLEC1 ERLIN1 ERLIN2 ERO1A ERP29 ERP44 ESD ESYT1 ESYT2 ETF1 ETFA ETFB ETFDH ETHE1 EWSR1 EXOC2 EXOC3 EXOC4 EXOC5 EXOC6B EXOC7 EXOC8 EXOSC2 EXOSC4 EXOSC5 EXOSC7 EZR FAF2 FAH FAHD1 FAM107B FAM114A1 FAM114A2 FAM120A FAM162A FAP FARP1 FARSA FARSB FASN FBL FBLIM1 FBLN1 FDPS FDXR FECH FERMT2 FH FHL1 FHL2 FHL3 FIS1 FKBP10 FKBP11 FKBP14 FKBP15 FKBP1A FKBP2 FKBP3 FKBP4 FKBP7 FKBP9 FLII FLNA FLNB FLNC FLOT1 FLOT2 FMN2 FN1 FNDC3A FNDC3B FNTA FOSL2 FRMD6 FSCN1 FSTL1 FTH1 FTL FTSJ3 FUBP1 FUBP3 FUCA1 FUS FXR1 FYCO1 G3BP1 G3BP2 G6PD GAA GALK1 GALM GALNT2 GALNT5 GANAB GAPDH GAR1 GART GATD1 GATD3 GBA1 GBE1 GBF1 GBP1 GBP2 GCDH GCLM GCN1 GCSH GDI1 GDI2 GEMIN5 GET3 GET4 GFM1 GFPT1 GFUS GGH GGT7 GHDC GIPC1 GIT2 GJA1 GLB1 GLG1 GLIPR1 GLIPR2 GLMN GLO1 GLOD4 GLRX GLRX3 GLS GLTP GLUD1 GM2A GMFB GMPPA GMPPB GMPR GMPR2 GMPS GNA11 GNA13 GNAI2 GNAS GNB1 GNB2 GNG12 GNPAT GNPDA1 GNPDA2 GNPNAT1 GNS GOLGA3 GOLGA4 GOLGB1 GOLIM4 GOLPH3 GOPC GORASP2 GOSR1 GOSR2 GOT1 GOT2 GPD2 GPI GPNMB GPR180 GPS1 GPX1 GPX4 GPX8 GRAMD2B GREM1 GRHPR GRN GRPEL1 GSDMD GSDME GSK3B GSN GSR GSS GSTK1 GSTM2 GSTM3 GSTO1 GSTP1 GSTT1 GTF2E1 GTF2F2 GTPBP4 GUK1 GYG1 GYS1 H1-0 H1-10 H1-2 H1-3 H1-5 H3-7 H3C15 H4C1 H6PD HACD3 HACL2 HADH HADHA HADHB HAGH HARS1 HBS1L HCFC1 HDAC1 HDGF HDGFL2 HDHD2 HDLBP HEBP1 HEBP2 HERC4 HEXA HEXB HGS HIBADH HIBCH HIKESHI HINT1 HINT2 HINT3 HK1 HK2 HLA-A HLA-B HM13 HMBS HMGA1 HMGA2 HMGB1 HMGB2 HMGCL HMOX2 HNRNPA0 HNRNPA2B1 HNRNPA3 HNRNPAB HNRNPC HNRNPD HNRNPDL HNRNPF HNRNPH1 HNRNPH2 HNRNPH3 HNRNPK HNRNPL HNRNPM HNRNPR HNRNPU HNRNPUL1 HOOK3 HP1BP3 HPCAL1 HPRT1 HS1BP3 HSBP1 HSD17B10 HSD17B11 HSD17B12 HSD17B4 HSDL2 HSP90AA1 HSP90AB1 HSP90B1 HSPA12A HSPA1A HSPA1L HSPA2 HSPA4 HSPA5 HSPA9 HSPB1 HSPB6 HSPBP1 HSPD1 HSPG2 HSPH1 HTATIP2 HUWE1 HYOU1 HYPK IAH1 IARS1 IARS2 ICAM1 IDE IDH1 IDH2 IDH3A IDH3B IDH3G IDUA IER3IP1 IFI16 IFI35 IFIT5 IGBP1 IGF2BP1 IGF2BP2 IGF2R IGFBP7 IKBIP IKBKB IKBKG ILF2 ILF3 ILK IMMT IMPDH2 INF2 INPP1 INPP4B INPPL1 INTS3 IPO5 IPO7 IPO8 IPO9 IQGAP1 ISOC2 IST1 ITGA1 ITGA3 ITGA4 ITGA5 ITGAV ITGB1 ITGB5 ITPA ITPR3 ITSN1 IVD KANK2 KARS1 KATNAL2 KCMF1 KDELR1 KDSR KGD4 KHDRBS1 KHSRP KIF18A KIF5B KIFBP KLC1 KPNA3 KPNA4 KPNB1 KRT18 KRT8 KTN1 KYAT3 L3HYPDH LACC1 LACTB LACTB2 LAMB1 LAMB2 LAMC1 LAMP1 LAMP2 LAMTOR1 LAMTOR3 LAMTOR5 LANCL1 LANCL2 LAP3 LARP1 LARS1 LASP1 LDHA LDHB LEMD2 LEMD3 LETM1 LGALS1 LGALS3 LGMN LIMA1 LIMD1 LIMS1 LIMS2 LLGL1 LMAN1 LMAN2 LMAN2L LMCD1 LMF2 LMNA LMNB1 LMNB2 LMOD1 LNPEP LONP1 LPCAT2 LPP LPXN LRP1 LRPAP1 LRPPRC LRRC47 LRRC59 LRRFIP1 LRRFIP2 LRSAM1 LSM1 LSM12 LSM2 LSM3 LSM8 LSS LTA4H LTBP1 LUC7L3 LUM LUZP1 LYAR LYPLA2 LZIC LZTFL1 M6PR MACROD1 MACROH2A1 MAGOHB MAN2A1 MAN2B1 MANF MAP1A MAP1B MAP1S MAP2K2 MAP2K3 MAP2K4 MAP4 MAPK1 MAPK14 MAPK1IP1L MAPK3 MAPRE1 MARCKS MARVELD1 MASP1 MAT2A MAT2B MATR3 MAVS MAZ MBNL1 MBOAT7 MCCC1 MCCC2 MCFD2 MCTS1 MCU MDH1 MDH2 ME1 MEAK7 MECP2 MED15 MESD METAP1 METAP2 METTL26 METTL3 MFF MFGE8 MFN2 MGARP MGLL MGST1 MGST3 MIA2 MIA3 MICAL1 MIF MIX23 MLEC MLH3 MME MMGT1 MMS19 MOGS MON2 MOXD1 MPDU1 MPHOSPH10 MPI MPRIP MPST MPZL1 MRC2 MRE11 MRPL11 MRPL22 MRPL27 MRPL3 MRPL37 MRPL38 MRPL39 MRPL44 MRPS11 MRPS35 MRPS9 MSN MSRA MSRB3 MT-CO2 MT-CO3 MTAP MTCH1 MTCH2 MTCL1 MTDH MTHFD1 MTHFD1L MTOR MTPN MTREX MTX2 MVP MXRA7 MYADM MYBBP1A MYCBP MYD88 MYDGF MYH10 MYH14 MYH9 MYL6 MYL9 MYLK MYO18A MYO1B MYO1C MYO1D MYO1E MYO5A MYO6 MYO9B MYOF NAA10 NAA15 NAA25 NAA35 NACA NADSYN1 NAE1 NAGK NAGLU NAMPT NANS NAP1L1 NAP1L4 NAPA NARS1 NASP NAT10 NAT14 NAXD NBAS NBL1 NCBP1 NCEH1 NCK1 NCKAP1 NCLN NCOA5 NDRG1 NDUFA12 NDUFA5 NDUFA6 NDUFA7 NDUFA8 NDUFA9 NDUFAF2 NDUFB1 NDUFB10 NDUFB9 NDUFS1 NDUFS2 NDUFS3 NDUFV1 NDUFV2 NECAP2 NEDD4 NEFH NEK7 NEK9 NEMF NENF NES NEU1 NEXN NF1 NFIX NFKB1 NFKB2 NFS1 NFXL1 NHLRC2 NHP2 NIBAN1 NIBAN2 NIF3L1 NIPSNAP1 NIPSNAP3A NLN NMD3 NME1 NME2 NMT1 NMT2 NNMT NNT NOC3L NONO NOP10 NOP14 NOP2 NOP56 NOP58 NOSTRIN NOTCH2 NPC1 NPC2 NPEPL1 NPEPPS NPLOC4 NPM1 NQO1 NR3C1 NRBP1 NSDHL NSF NSFL1C NT5C NT5C2 NT5E NTMT1 NTPCR NUCB1 NUCLEOLIN NUDC NUDCD1 NUDT2 NUDT3 NUDT5 NUMA1 NUMBL NUP107 NUP133 NUP153 NUP155 NUP160 NUP188 NUP214 NUP35 NUP37 NUP62 NUP88 NUP93 NUP98 NUTF2 NXN OAT OCIAD1 OGA OGDH OGFR OLA1 OPA1 OPLAH OPTN OS9 OSBP OSBPL3 OSBPL8 OSTF1 OTUB1 OVCA2 OXCT1 OXSR1 P3H1 P3H2 P3H3 P3H4 P4HA1 P4HA2 P4HB PA2G4 PABPC1 PABPC4 PABPN1 PACS1 PACSIN2 PAFAH1B1 PAFAH1B2 PAFAH1B3 PAICS PAK2 PALLD PALM2AKAP2 PANK4 PAPSS1 PAPSS2 PARK7 PARP1 PARP4 PARVA PAWR PBDC1 PBLD PBXIP1 PC PCBD1 PCBP1 PCBP2 PCCA PCCB PCK2 PCM1 PCMT1 PCNA PCNP PCOLCE PCYOX1 PDAP1 PDCD10 PDCD4 PDCD5 PDCD6IP PDE12 PDE4DIP PDE5A PDGFRA PDGFRB PDHA1 PDIA3 PDIA4 PDIA5 PDIA6 PDLIM1 PDLIM2 PDLIM4 PDLIM5 PDLIM7 PDP1 PDS5B PDXDC1 PDXK PEA15 PEAK1 PEBP1 PELP1 PEPD PEX11B PEX19 PFAS PFDN1 PFDN2 PFDN4 PFDN5 PFDN6 PFKL PFKM PFKP PFN1 PFN2 PGAM1 PGD PGK1 PGLS PGM1 PGM2 PGM3 PGM5 PGRMC1 PGRMC2 PHB1 PHB2 PHF5A PHGDH PHPT1 PI4K2A PI4KA PICALM PIEZO1 PIGS PIN1 PIP4K2B PIP4K2C PIP4P1 PIP5K1C PITPNA PITPNB PITRM1 PKM PKN2 PLAA PLBD2 PLCB3 PLCD1 PLEC PLEKHA5 PLEKHO2 PLIN3 PLOD1 PLOD2 PLOD3 PLPBP PLPP3 PLRG1 PLS3 PLXNB2 PML PMPCA PMPCB PMVK PNN PNP PNPLA6 PNPO POFUT1 POFUT2 POGLUT3 POGZ POLQ POLR2H PON2 POR PPA1 PPA2 PPAT PPFIBP1 PPIA PPIB PPIC PPID PPIF PPIH PPIL1 PPIL3 PPM1A PPME1 PPP1CB PPP1CC PPP1R11 PPP1R12A PPP1R14B PPP1R18 PPP1R21 PPP1R7 PPP1R9B PPP2CA PPP2CB PPP2R1A PPP2R2A PPP2R5D PPP2R5E PPP3CA PPP3R1 PPP4C PPP5C PPP6R2 PRCP PRDX1 PRDX2 PRDX3 PRDX4 PRDX5 PRDX6 PREP PREPL PRKAA1 PRKAB1 PRKACB PRKAR1A PRKAR2A PRKAR2B PRKCA PRKCD PRKCI PRKCSH PRKDC PRKRA PRMT1 PRMT5 PRNP PRP4K PRPF19 PRPF31 PRPF4 PRPF6 PRPF8 PRPS1 PRPS2 PRPSAP1 PRR14L PRRC1 PRRC2A PRRC2C PSAP PSAT1 PSIP1 PSMA1 PSMA3 PSMA4 PSMA5 PSMA6 PSMA7 PSMB1 PSMB10 PSMB2 PSMB3 PSMB4 PSMB5 PSMB6 PSMB7 PSMB8 PSMB9 PSMC1 PSMC2 PSMC3 PSMC4 PSMC5 PSMC6 PSMD1 PSMD10 PSMD11 PSMD12 PSMD13 PSMD14 PSMD2 PSMD3 PSMD4 PSMD5 PSMD6 PSMD7 PSMD8 PSMD9 PSME1 PSME2 PSMF1 PSMG1 PTBP1 PTCD3 PTDSS1 PTGES3 PTGR1 PTGS1 PTK2 PTK7 PTMA PTMS PTP4A2 PTPA PTPN1 PTPN11 PTPN12 PTPN23 PTRH2 PTRHD1 PUDP PUF60 PUM3 PURA PURB PVR PWP2 PXDN PXN PYCARD PYCR1 PYCR2 PYCR3 PYGB PYGL PYM1 QDPR QNG1 RAB10 RAB11FIP5 RAB14 RAB18 RAB1A RAB21 RAB23 RAB2A RAB31 RAB32 RAB35 RAB3B RAB3GAP1 RAB3GAP2 RAB5A RAB5C RAB6A RAB7A RAB8A RAB8B RABEPK RABGAP1 RABGGTA RABL3 RAC1 RACK1 RAD23A RAD23B RAD50 RAI14 RALA RALB RALY RAN RANBP1 RANBP2 RANGAP1 RAP1B RAP1GDS1 RARS1 RASA1 RASA3 RAVER1 RBBP4 RBBP7 RBBP9 RBM12 RBM14 RBM3 RBPMS RBX1 RCC1 RCC2 RCN1 RCN2 RCN3 RDH11 RDH14 RDX RECK RECQL REEP5 RELA REPS1 RER1 RETSAT REXO2 RFTN1 RHOA RHOG RIC8A RICTOR RILPL1 RIMOC1 RIPK1 RMDN1 RMDN3 RNASET2 RNF213 RNF31 RNH1 RNPEP RNPS1 RO60 ROCK2 RPA1 RPA2 RPA3 RPE RPL10 RPL10A RPL11 RPL12 RPL13 RPL13A RPL15 RPL17 RPL18 RPL18A RPL19 RPL21 RPL22 RPL23 RPL23A RPL27 RPL27A RPL28 RPL29 RPL3 RPL30 RPL31 RPL32 RPL35 RPL35A RPL36 RPL36AL RPL37A RPL4 RPL5 RPL6 RPL7 RPL7A RPL8 RPL9 RPLP1 RPLP2 RPN1 RPN2 RPP30 RPRD1B RPS11 RPS12 RPS13 RPS14 RPS15 RPS15A RPS16 RPS18 RPS19 RPS2 RPS20 RPS21 RPS23 RPS24 RPS25 RPS27 RPS27L RPS28 RPS3 RPS3A RPS4X RPS4Y1 RPS5 RPS6 RPS6KA3 RPS7 RPS8 RPS9 RRAS RRAS2 RRBP1 RRP12 RRS1 RSL1D1 RSU1 RTCA RTCB RTN3 RTN4 RTRAF RUFY1 RUSF1 RUVBL1 RUVBL2 S100A10 S100A11 S100A13 S100A16 S100A4 S100A6 SACM1L SAE1 SAFB SAMHD1 SAMM50 SAR1A SAR1B SART1 SART3 SASH1 SBDS SCAMP1 SCAMP2 SCAMP3 SCARB2 SCARF2 SCCPDH SCFD1 SCP2 SCRN1 SCRN2 SDCBP SDF2 SDF2L1 SDF4 SDHA SDHB SDHC SEC13 SEC16A SEC22B SEC23A SEC23IP SEC24A SEC24B SEC24C SEC24D SEC31A SEC61A1 SEC61B SEC61G SEC62 SEC63 SEH1L SEL1L SELENBP1 SELENOM SEPHS1 SERBP1 SERPINB1 SERPINB6 SERPINE2 SERPINH1 SET SF1 SF3A1 SF3A2 SF3A3 SF3B1 SF3B2 SF3B3 SFPQ SFXN3 SGSH SGTB SH2D4A SH3BGRL SH3BGRL3 SH3BP1 SH3GL1 SH3GLB1 SH3KBP1 SH3PXD2B SHC1 SHFL SHMT2 SIAE SIGMAR1 SIL1 SIPA1L1 SIRT3 SKIC2 SKIC3 SKIC8 SKP1 SLC12A2 SLC12A4 SLC16A1 SLC16A3 SLC1A5 SLC24A4 SLC25A1 SLC25A11 SLC25A12 SLC25A20 SLC25A22 SLC25A24 SLC25A3 SLC25A4 SLC25A48 SLC25A5 SLC25A6 SLC2A1 SLC30A1 SLC35E1 SLC3A2 SLC44A2 SLFN5 SLIRP SLK SLTM SMAD5 SMARCC2 SMC1A SMC3 SMS SMU1 SMYD5 SNAP23 SNAPIN SND1 SNRNP200 SNRNP40 SNRNP70 SNRPA SNRPB2 SNRPD1 SNRPD2 SNRPD3 SNTB1 SNTB2 SNU13 SNX1 SNX18 SNX2 SNX3 SNX5 SNX6 SNX9 SOAT1 SOD1 SOD2 SON SORBS3 SORD SPAG9 SPARC SPATS2 SPATS2L SPCS1 SPCS2 SPCS3 SPG7 SPPL2A SPRYD7 SPTAN1 SPTBN1 SPTLC1 SPTLC2 SQOR SRI SRM SRP14 SRP54 SRP68 SRP72 SRP9 SRPRA SRPRB SRRM1 SRRM2 SRRT SRSF1 SRSF10 SRSF11 SRSF2 SRSF3 SRSF7 SRSF9 SSB SSBP1 SSH3 SSR1 SSR3 SSR4 SSRP1 STAM2 STAMBP STAT1 STAT2 STAT3 STAU1 STIM1 STIP1 STK10 STK24 STK3 STK38 STK39 STOM STOML2 STRAP STRN STRN3 STRN4 STT3A STT3B STX12 STX18 STX2 STX4 STX7 STXBP1 STXBP3 SUB1 SUCLA2 SUCLG1 SUCLG2 SUGT1 SUMO2 SUN2 SUPT16H SUPT5H SURF4 SWAP70 SYAP1 SYNCRIP SYNE1 SYNE3 SYNGR2 SYNPO SYNPO2 SYPL1 SZRD1 TAF15 TAGLN TAGLN2 TALDO1 TANC2 TAOK3 TAP1 TAPBP TARDBP TARS1 TAX1BP3 TBC1D10B TBC1D2 TBC1D23 TBC1D24 TBC1D5 TBC1D8B TBC1D9B TBCA TBCB TBCD TBCE TBL1XR1 TBL2 TCEA1 TCEAL3 TCERG1 TCIRG1 TCOF1 TCP1 TECR TES TFG TFRC TGFB1I1 TGFBI TGM2 THBS1 THOP1 THRAP3 THUMPD1 THUMPD3 THY1 TIAL1 TIMM44 TIMM9 TIMP1 TIPRL TJP1 TJP2 TKT TLN1 TLN2 TM9SF1 TM9SF2 TM9SF3 TM9SF4 TMED10 TMED2 TMED3 TMED4 TMED5 TMED7 TMED9 TMEM119 TMEM165 TMEM205 TMEM263 TMEM33 TMEM43 TMOD3 TMPO TMSB10 TMSB4X TMTC3 TMX1 TMX3 TNC TNFAIP8 TNPO1 TNPO3 TNS1 TNS3 TOM1 TOM1L2 TOMM22 TOMM70 TOP1 TOP2B TOR1AIP1 TOR1AIP2 TP53BP1 TP53I3 TPD52L2 TPI1 TPM1 TPM3 TPP2 TPR TPT1 TRA2B TRADD TRAM1 TRAP1 TRIM16 TRIM21 TRIM25 TRIM28 TRIM56 TRIO TRIOBP TRIP10 TRIP11 TRIP6 TRMT10C TSC22D2 TSFM TSG101 TSLIG3A TSN TSPO TST TTC1 TTC39C TTLL12 TUBA1B TUBA1C TUBAL3 TUBB TUBB3 TUBB4A TUBB4B TUBB6 TUBB8 TUBGCP2 TUBGCP3 TUFM TWF1 TWF2 TXLNA TXN TXN2 TXNDC12 TXNDC17 TXNDC5 TXNL1 TXNRD1 TXNRD2 U2AF2 UACA UAP1 UBA1 UBA2 UBA3 UBA5 UBA6 UBA7 UBAP2L UBE2I UBE2L3 UBE2M UBQLN1 UBQLN2 UBR1 UBR4 UBXN1 UBXN6 UCHL1 UCHL3 UCHL5 UFL1 UFM1 UGDH UGGT1 UGP2 UMPS UNC45A UPF1 UPF2 UQCRB UQCRC1 UQCRC2 UQCRFS1 UQCRH URI1 UROD USO1 USP14 USP24 USP39 USP5 USP7 USP8 USP9X UTRN VAC14 VAMP3 VAPA VARS1 VASN VASP VAT1 VAT1L VBP1 VCL VCP VDAC1 VDAC2 VDAC3 VIM VKORC1 VPS11 VPS13C VPS16 VPS18 VPS26A VPS26B VPS26C VPS28 VPS29 VPS33A VPS33B VPS35 VPS35L VPS36 VPS37A VPS45 VPS4B VTA1 VTI1B WARS1 WASHC4 WASHC5 WDFY1 WDFY3 WDR1 WDR11 WDR36 WDR45B WDR5 WDR77 WFS1 WNK1 XPC XPNPEP1 XPO1 XPO7 XPOT XRCC5 XRCC6 YAP1 YARS1 YBX1 YBX3 YES1 YIF1B YIPF3 YKT6 YLPM1 YTHDF3 YWHAB YWHAE YWHAG YWHAH YWHAQ YWHAZ ZC3H15 ZC3H18 ZC3H4 ZC3H7B ZC3HAV1 ZC3HAV1L ZMPSTE24 ZNF326 ZNF598 ZNF638 ZW10 ZYG11B ZYX
Column: pnas.1710238114.sd01.xlsx-WT_Quiescent_Rates-Gene_names
Caption: in proteins over time (9–11). The kdegradation values were analyzed for 3,861 protein groups (**Dataset S1**)

Genes (2300): AAK1 AAMDC AARS1 ABCC1 ABCD1 ABCD3 ABCE1 ABCF1 ABCF2 ABCF3 ABHD10 ABHD12 ABHD14B ABI1 ABLIM1 ABLIM3 ABRACL ACAA1 ACAA2 ACACA ACAD9 ACADSB ACADVL ACAP2 ACAT1 ACAT2 ACBD3 ACIN1 ACLY ACO2 ACOT7 ACOT9 ACOX1 ACOX3 ACSL1 ACSL3 ACTB ACTG1 ACTL6A ACTN1 ACTN4 ACTR10 ACTR1A ACTR1B ACTR2 ACTR3 ADAR ADD1 ADD3 ADGRA2 ADH5 ADI1 ADISSP ADK ADPGK ADPRS ADRM1 ADSL ADSS2 AFG2A AGFG1 AGL AGO2 AGPS AGTRAP AHCY AHCYL1 AHNAK AHNAK2 AHSA1 AIFM1 AIMP1 AIMP2 AIP AK1 AK2 AK3 AKAP12 AKR1A1 AKR1B1 AKR7A2 AKT1 ALAD ALCAM ALDH16A1 ALDH18A1 ALDH1B1 ALDH1L2 ALDH2 ALDH6A1 ALDH7A1 ALDH9A1 ALDOA ALDOC ALG1 ALG11 ALG2 ALG5 ALMS1 ALYREF AMPD2 ANK1 ANKFY1 ANKLE2 ANKRD13A ANO10 ANP32A ANP32E ANPEP ANXA1 ANXA11 ANXA4 ANXA5 ANXA7 AP1B1 AP1G1 AP1M1 AP1S1 AP2A1 AP2A2 AP2B1 AP2M1 AP3B1 AP3D1 AP3M1 AP3M2 AP3S1 APAF1 APBB1IP APEH APEX1 API5 APIP APMAP APOL2 APOOL APP APPL1 APPL2 APRT ARAP1 ARCN1 ARF4 ARF6 ARFGAP1 ARFGAP2 ARFGAP3 ARFGEF1 ARFIP1 ARHGAP1 ARHGAP17 ARHGAP18 ARHGAP35 ARHGAP5 ARHGDIA ARHGEF1 ARHGEF10 ARHGEF17 ARHGEF2 ARHGEF7 ARIH1 ARL1 ARL3 ARL6IP1 ARL6IP5 ARL8B ARMC6 ARMC9 ARMH3 ARPC1A ARPC1B ARPC2 ARPC3 ARPC5 ARPC5L ARRB1 ARSB ASAH1 ASAP1 ASCC3 ASL ASMTL ASNS ASPH ASS1 ATAD1 ATAD3A ATG3 ATG7 ATIC ATL3 ATOX1 ATP13A1 ATP1A1 ATP2A2 ATP2B1 ATP2B4 ATP5F1A ATP5F1B ATP5F1C ATP5IF1 ATP5ME ATP5MG ATP5PB ATP5PD ATP5PO ATP6V0A1 ATP6V0D1 ATP6V1A ATP6V1C1 ATP6V1D ATP6V1E1 ATP6V1F ATP6V1G1 ATP6V1H ATXN2 ATXN2L B2M BABAM1 BABAM2 BAD BAG2 BAG3 BAG5 BAG6 BANF1 BASP1 BAX BCAP29 BCAT1 BCAT2 BCL2L13 BCLAF1 BID BIN1 BLMH BLOC1S4 BLVRA BLVRB BOLA2 BPGM BPNT1 BPNT2 BRCC3 BSG BTF3 BTF3L4 BUB3 BZW2 C1QBP C1orf198 CACYBP CAD CADM1 CALCOCO1 CALCOCO2 CALD1 CALR CALU CAMK2D CAMSAP2 CAND1 CAND2 CANX CAP1 CAP2 CAPG CAPN1 CAPN2 CAPNS1 CAPRIN1 CAPZA1 CAPZA2 CAPZB CARHSP1 CARS1 CASP3 CASP7 CAST CAT CAV1 CAVIN1 CAVIN3 CBR1 CBR3 CBS CBX3 CC2D1B CCAR1 CCAR2 CCDC124 CCDC22 CCDC47 CCDC50 CCDC6 CCDC9 CCDC93 CCDC9B CCN1 CCPG1 CCT2 CCT3 CCT4 CCT5 CCT6A CCT6B CCT7 CCT8 CD151 CD44 CD59 CD81 CD9 CD99 CD99L2 CDC37 CDC42 CDC42BPA CDC42BPB CDC42EP1 CDC5L CDH13 CDIPT CDK5RAP3 CDKN2AIP CDS2 CDV3 CELF1 CEMIP CEP170 CERS2 CFL1 CFL2 CHCHD3 CHCHD6 CHD4 CHID1 CHMP4B CHMP5 CHORDC1 CHP1 CIAO1 CIAO2B CISD2 CKAP4 CKAP5 CKB CLASP1 CLCC1 CLCN7 CLIC1 CLIC4 CLINT1 CLIP1 CLIP2 CLPB CLPP CLPTM1 CLPTM1L CLPX CLTA CLTB CLTC CLTCL1 CMAS CMBL CMPK1 CNBP CNDP2 CNIH4 CNN1 CNN2 CNN3 CNOT1 CNOT12 CNP CNPY2 CNPY3 CNPY4 CNST CNTNAP1 COA3 COASY COBLL1 COG1 COG4 COG6 COG7 COL12A1 COL1A1 COL1A2 COL3A1 COL5A1 COL5A2 COL6A1 COL6A2 COL6A3 COL8A1 COMMD2 COMMD4 COMMD8 COMT COPA COPB1 COPB2 COPE COPG1 COPG2 COPS2 COPS3 COPS4 COPS5 COPS6 COPS7A COPS8 COPZ1 COPZ2 CORO1B CORO1C CORO2B COTL1 COX17 COX4I1 COX5A COX6A1 COX6B1 CPNE1 CPNE3 CPOX CPPED1 CPQ CPSF6 CPT1A CPT2 CRABP2 CREG1 CRELD1 CRELD2 CRK CRKL CRTAP CRYAB CRYZ CS CSDE1 CSE1L CSK CSNK2A2 CSPG4 CSRP1 CSRP2 CSTB CSTF1 CSTF2 CTBP1 CTBP2 CTBS CTIF CTNNA1 CTNNA2 CTNNB1 CTNND1 CTPS1 CTSA CTSB CTSC CTSD CTSZ CTTN CTTNBP2NL CUL1 CUL3 CUL4A CUL4B CUL5 CUTA CUX1 CWF19L1 CYB5A CYB5B CYB5R1 CYB5R3 CYC1 CYCS CYFIP1 CYRIB DAB2 DAD1 DAP DARS1 DBI DBN1 DBNL DCLK2 DCPH1 DCTD DCTN2 DCTN3 DCTN4 DDAH1 DDAH2 DDB1 DDOST DDRGK1 DDX1 DDX17 DDX19A DDX3X DDX3Y DDX42 DDX46 DDX6 DECR1 DENND2B DENR DERA DFFA DGAT1 DGKA DGLUCY DHCR7 DHRS1 DHRS3 DHRS7 DHRS7B DHX15 DHX36 DHX9 DIABLO DIAPH1 DIP2B DKC1 DLAT DLD DLG1 DLGAP4 DLST DNAJA1 DNAJA2 DNAJB11 DNAJB4 DNAJC1 DNAJC10 DNAJC11 DNAJC13 DNAJC3 DNAJC5 DNAJC7 DNHD1 DNM1L DNM2 DNMBP DNPEP DNPH1 DOCK4 DOCK6 DOCK7 DOHH DOP1B DPM1 DPP3 DPP7 DPP9 DPYSL2 DPYSL3 DPYSL4 DR1 DRG1 DRG2 DSP DST DSTN DTD1 DUT DYNC1H1 DYNC1I1 DYNC1I2 DYNC1LI1 DYNC1LI2 DYNLL1 DYNLL2 DYNLT1 DYNLT3 EBP ECHDC1 ECHS1 ECM1 EDC4 EDF1 EEA1 EEF1A2 EEF1B2 EEF1D EEF1G EEF2 EFTUD2 EHBP1 EHD1 EHD2 EHD3 EHD4 EIF1 EIF2A EIF2AK2 EIF2B1 EIF2B2 EIF2B3 EIF2B4 EIF2B5 EIF2S1 EIF2S2 EIF3A EIF3B EIF3D EIF3E EIF3F EIF3G EIF3H EIF3I EIF3J EIF3L EIF3M EIF4A1 EIF4A2 EIF4A3 EIF4B EIF4E EIF4EBP1 EIF4G1 EIF4G2 EIF4G3 EIF4H EIF5 EIF5B EIF6 EIPR1 ELAVL1 ELMO2 ELOB ELOC ELOVL1 ELP1 EMC1 EMC3 EMC8 EMD EML2 EML3 EML4 ENAH ENDOD1 ENG ENO1 ENO2 ENOPH1 ENY2 EPB41L2 EPG5 EPHA2 EPHX1 EPM2AIP1 EPN1 EPN2 EPRS1 EPS15 EPS15L1 EPS8L2 ERAP1 ERC1 ERCC2 ERGIC1 ERGIC3 ERLEC1 ERLIN1 ERLIN2 ERO1A ERP29 ERP44 ESD ESYT1 ESYT2 ETF1 ETFA ETFB ETHE1 EWSR1 EXOC1 EXOC2 EXOC3 EXOC4 EXOC5 EXOC7 EXOC8 EZR FABP5 FAF2 FAH FAHD1 FAM114A1 FAM114A2 FAM120A FAM162A FAP FARP1 FARSA FARSB FASN FAT1 FAU FBL FBLIM1 FBLN1 FBN1 FBXL18 FBXL8 FDPS FECH FERMT2 FH FHL1 FHL2 FHL3 FILIP1L FIS1 FKBP10 FKBP11 FKBP14 FKBP15 FKBP1A FKBP2 FKBP3 FKBP4 FKBP7 FKBP8 FKBP9 FLII FLNA FLNB FLNC FLOT1 FLOT2 FMN2 FN1 FN3KRP FNDC3B FNTB FOCAD FRMD6 FSCN1 FSTL1 FTH1 FTL FUBP1 FUBP3 FUCA1 FUCA2 FUS FXR1 FYCO1 G3BP1 G3BP2 G6PD GAA GALC GALK1 GALM GALNT10 GALNT2 GALNT5 GAMT GANAB GAPDH GAR1 GART GATD3 GBA1 GBE1 GBF1 GBP1 GCC2 GCLC GCLM GCN1 GCSH GDI1 GDI2 GET3 GET4 GFM1 GFPT1 GFUS GGH GIPC1 GIT2 GJA1 GLB1 GLG1 GLMN GLO1 GLOD4 GLRX GLRX3 GLS GLT8D1 GLTP GLUD1 GLUL GMDS GMFB GMPPA GMPPB GMPR2 GNA11 GNAI2 GNAQ GNAS GNB1 GNB2 GNG12 GNPAT GNPDA1 GNPDA2 GNPNAT1 GNS GOLGA2 GOLGA3 GOLGA4 GOLGB1 GOLIM4 GOLM2 GOLPH3 GOLT1B GOPC GORASP2 GOSR2 GOT1 GOT2 GPD2 GPI GPS1 GPX1 GPX4 GPX7 GPX8 GRAMD2B GREM1 GRHPR GRN GRPEL1 GSDMD GSDME GSK3B GSN GSPT1 GSR GSS GSTK1 GSTM2 GSTM3 GSTO1 GSTP1 GSTT1 GTF2E1 GTF2F2 GTPBP1 GTPBP4 GUK1 GULP1 GYG1 GYS1 H1-0 H1-10 H1-2 H1-5 H3-7 H4C1 H6PD HABP4 HACD3 HACL2 HADH HADHA HADHB HAGH HARS1 HBS1L HCCS HCLS1 HDDC2 HDGF HDGFL2 HDHD2 HDLBP HEATR5A HEBP1 HEBP2 HECTD1 HERC4 HERPUD1 HEXA HEXB HGS HIBADH HIBCH HIKESHI HINT1 HINT2 HINT3 HIP1 HK1 HLA-A HLA-C HM13 HMGA1 HMGB1 HMGB2 HMOX2 HNRNPA0 HNRNPA2B1 HNRNPA3 HNRNPAB HNRNPC HNRNPD HNRNPDL HNRNPF HNRNPH1 HNRNPH2 HNRNPH3 HNRNPK HNRNPL HNRNPM HNRNPR HNRNPU HNRNPUL1 HOOK3 HP1BP3 HPCAL1 HPRT1 HSBP1 HSD17B10 HSD17B11 HSD17B12 HSD17B2 HSD17B4 HSDL2 HSP90AA1 HSP90AB1 HSP90B1 HSPA1A HSPA1L HSPA2 HSPA4 HSPA5 HSPA8 HSPA9 HSPB1 HSPB6 HSPBP1 HSPD1 HSPE1 HSPH1 HTT HUWE1 HYOU1 IAH1 IARS1 IARS2 ICAM1 IDE IDH1 IDH2 IDH3A IDH3B IDH3G IDUA IER3IP1 IFI16 IFIT3 IFIT5 IFT25 IGBP1 IGF2BP1 IGF2BP2 IGF2R IGFBP5 IGFBP7 IKBIP ILF2 ILF3 ILK IMMT IMPA1 IMPDH1 IMPDH2 INF2 INPP4B INPPL1 IPO4 IPO5 IPO7 IPO9 IQGAP1 IRGQ ISOC2 IST1 ITGA1 ITGA11 ITGA3 ITGA5 ITGAE ITGAV ITGB1 ITGB5 ITPA ITPR2 ITSN1 IVD JPT1 KANK2 KARS1 KATNAL2 KCMF1 KDELR1 KDSR KGD4 KHDRBS1 KHSRP KIAA2013 KIF13A KIF3B KIF5B KLC1 KLC4 KPNA3 KPNA4 KPNB1 KRT18 KRT23 KTN1 L3HYPDH LACTB LACTB2 LAMB1 LAMB2 LAMC1 LAMTOR1 LAMTOR5 LANCL1 LANCL2 LAP3 LARP1 LARS1 LASP1 LDHA LDHB LEMD2 LEMD3 LETM1 LGALS1 LGMN LIMA1 LIMCH1 LIMS1 LIMS2 LIN7C LMAN1 LMAN2 LMAN2L LMCD1 LMF2 LMNA LMNB1 LMNB2 LMO7 LMOD1 LMTK2 LNPEP LONP1 LOXL2 LPCAT2 LPP LPXN LRP1 LRPAP1 LRPPRC LRRC45 LRRC47 LRRC59 LRRFIP1 LRRFIP2 LRSAM1 LSM1 LSM2 LSM3 LSM8 LSS LTA4H LTN1 LUC7L3 LUZP1 LYPLA1 LYPLA2 LYPLAL1 LZIC M6PR MACF1 MACROD1 MACROH2A1 MAN1A2 MAN2B1 MAN2B2 MANF MAP1A MAP1B MAP1S MAP2K1 MAP2K2 MAP2K3 MAP2K4 MAP4 MAP4K4 MAPK1 MAPK14 MAPK1IP1L MAPK3 MAPRE1 MARCKS MARVELD1 MAT2A MAT2B MATR3 MAVS MBOAT7 MCC MCCC2 MCFD2 MCTS1 MCU MDH1 MDH2 ME1 MEAK7 MECP2 MED15 MEMO1 MESD METAP1 METAP2 METTL26 MFF MFGE8 MFN2 MGAT1 MGLL MGST1 MGST3 MIA2 MIA3 MICAL1 MICAL2 MICALL1 MICALL2 MICU1 MIF MIX23 MLEC MMGT1 MMS19 MOGS MON2 MOV10 MPI MPRIP MPST MPZL1 MRC2 MRI1 MRPL11 MRPL27 MRPL3 MRPL44 MRPL9 MRPS14 MRPS24 MRPS27 MRPS9 MSN MSRB3 MT-CO2 MT-CO3 MT-ND5 MTAP MTCH1 MTCH2 MTDH MTHFD1 MTHFD1L MTHFD2 MTMR9 MTOR MTPN MTX2 MXRA7 MYADM MYBBP1A MYCBP MYDGF MYH10 MYH14 MYH9 MYL6 MYLK MYO18A MYO1B MYO1C MYO1D MYO1E MYO5A MYO6 MYO9B MYOF MYOZ1 MYPN NAA10 NAA15 NAA25 NAA35 NACA NAE1 NAGK NAGLU NAMPT NANS NAP1L1 NAP1L4 NAPA NARS1 NAXE NBAS NCEH1 NCKAP1 NCLN NDRG1 NDRG3 NDUFA12 NDUFA5 NDUFA7 NDUFA8 NDUFA9 NDUFAF2 NDUFB10 NDUFB4 NDUFB9 NDUFS1 NDUFS2 NDUFS3 NDUFS5 NDUFV1 NDUFV2 NECAP2 NEDD4 NEK7 NEK9 NEMF NENF NES NEU1 NEXN NF2 NFKB1 NFKB2 NFXL1 NHLRC2 NIBAN1 NIBAN2 NIF3L1 NIPSNAP1 NIT2 NLN NME1 NME2 NME3 NMT1 NNMT NNT NOC3L NONO NOP10 NOP2 NOP56 NOP58 NOTCH2 NPC2 NPEPPS NPLOC4 NPM1 NQO1 NQO2 NR3C1 NRBP1 NSDHL NSF NSFL1C NSUN2 NT5C2 NT5E NTMT1 NTPCR NUCB1 NUCKS1 NUCLEOLIN NUDC NUDCD1 NUDT21 NUDT5 NUMA1 NUMB NUMBL NUP133 NUP155 NUP214 NUP35 NUP37 NUP62 NUP93 NUP98 NUTF2 NXN OAT OCIAD1 OCRL OGA OGDH OLA1 OPA1 OPLAH OPTN OSBP OSBPL10 OSBPL11 OSBPL3 OSBPL8 OTUB1 OVCA2 OXCT1 OXR1 OXSR1 P3H1 P3H2 P3H3 P4HA1 P4HA2 P4HB P4HTM PA2G4 PABPC1 PABPC4 PABPN1 PACS1 PACSIN2 PAFAH1B1 PAFAH1B2 PAFAH1B3 PAICS PAK2 PALLD PALM2AKAP2 PANK4 PAPSS2 PARK7 PARP1 PARP4 PARVA PAWR PBLD PBXIP1 PCBP1 PCBP2 PCCB PCK2 PCMT1 PCNP PCYOX1 PCYOX1L PCYT1A PDAP1 PDCD10 PDCD5 PDCD6 PDCD6IP PDCL3 PDE5A PDGFRB PDHA1 PDHB PDIA3 PDIA4 PDIA5 PDIA6 PDLIM1 PDLIM2 PDLIM4 PDLIM5 PDLIM7 PDP1 PDXDC1 PDXK PEA15 PEAK1 PEBP1 PELP1 PEPD PEX11B PEX14 PEX19 PFAS PFDN1 PFDN2 PFDN5 PFDN6 PFKL PFKM PFKP PFN1 PFN2 PGAM1 PGD PGK1 PGLS PGM1 PGM2 PGM2L1 PGM3 PGM5 PGP PGRMC1 PGRMC2 PHB1 PHB2 PHGDH PHLDB1 PHLDB2 PHPT1 PI4K2A PI4KA PICALM PIGT PIN1 PIP4K2C PITPNA PITPNB PITRM1 PKD2 PKLR PKM PKN2 PLAA PLBD2 PLCB3 PLCB4 PLEC PLEKHA5 PLEKHO2 PLIN3 PLOD1 PLOD2 PLOD3 PLPBP PLS3 PLXNB2 PML PMM2 PMPCA PMPCB PMVK PNP PNPO POFUT1 POFUT2 POGLUT2 POGLUT3 POLR2H PON2 POR PPA1 PPA2 PPAT PPFIBP1 PPIA PPIB PPIC PPIF PPIL1 PPIL3 PPM1A PPM1F PPME1 PPP1CA PPP1CB PPP1CC PPP1R12A PPP1R13L PPP1R18 PPP1R21 PPP1R7 PPP1R9B PPP2CA PPP2CB PPP2R1A PPP2R2A PPP3CA PPP3R1 PPP4C PPP5C PPP6C PPP6R2 PRCP PRDX1 PRDX2 PRDX3 PRDX4 PRDX5 PRDX6 PREB PREP PREPL PRKAA1 PRKAB1 PRKACB PRKACG PRKAR1A PRKAR2A PRKCA PRKCD PRKCI PRKCSH PRKDC PRKRA PRMT1 PRMT5 PRPF19 PRPF40A PRPF6 PRPF8 PRPS1 PRPS2 PRPSAP1 PRRC1 PRRC2A PRRC2C PSAP PSAT1 PSMA1 PSMA3 PSMA4 PSMA5 PSMA6 PSMA7 PSMB1 PSMB2 PSMB3 PSMB4 PSMB5 PSMB6 PSMB7 PSMC1 PSMC2 PSMC3 PSMC4 PSMC5 PSMC6 PSMD1 PSMD10 PSMD11 PSMD12 PSMD13 PSMD14 PSMD2 PSMD3 PSMD4 PSMD5 PSMD6 PSMD7 PSMD8 PSMD9 PSME1 PSME2 PSME3 PSMF1 PTBP1 PTGES3 PTGR1 PTGS1 PTK7 PTMA PTMS PTPA PTPN1 PTPN11 PTPN12 PTPN23 PTPRK PTRH2 PTRHD1 PUF60 PURA PURB PXN PYCR1 PYCR2 PYCR3 PYGB PYGL PYM1 QDPR QNG1 QPCTL QPRT QTRT1 RAB10 RAB11FIP5 RAB14 RAB18 RAB1A RAB1B RAB21 RAB23 RAB2A RAB32 RAB34 RAB35 RAB3B RAB3GAP1 RAB3GAP2 RAB5A RAB5C RAB6A RAB7A RAB8A RAB9A RABEP2 RABEPK RABGAP1 RABGGTA RABL3 RAC1 RACK1 RAD23A RAD23B RAE1 RAI14 RALGAPB RALY RAN RANBP1 RANBP2 RANGAP1 RAP1B RAP1GDS1 RAPH1 RARS1 RASA1 RASA3 RBBP4 RBBP7 RBBP9 RBCK1 RBM14 RBM25 RBM3 RCC1 RCC2 RCN1 RCN2 RCN3 RDH10 RDH11 RDX RECK RECQL REEP5 RELA RELCH REPS1 RER1 RETSAT REXO2 RFTN1 RGS10 RHOA RHOG RHOT2 RIC1 RIC8A RILPL1 RIPK1 RMDN1 RNASET2 RNF114 RNF14 RNF185 RNF213 RNF214 RNF7 RNPEP RO60 ROCK1 ROCK2 RPA1 RPE RPL10 RPL10A RPL11 RPL12 RPL13 RPL13A RPL15 RPL17 RPL18 RPL18A RPL19 RPL21 RPL22 RPL23 RPL23A RPL24 RPL27 RPL27A RPL28 RPL29 RPL3 RPL30 RPL32 RPL35A RPL36 RPL36AL RPL37A RPL4 RPL5 RPL6 RPL7 RPL7A RPL8 RPL9 RPLP1 RPLP2 RPN1 RPN2 RPS11 RPS12 RPS13 RPS14 RPS15 RPS15A RPS16 RPS18 RPS19 RPS2 RPS20 RPS21 RPS24 RPS25 RPS27 RPS27A RPS27L RPS28 RPS3 RPS3A RPS4X RPS4Y1 RPS5 RPS6 RPS6KA3 RPS7 RPS8 RPS9 RRAS RRAS2 RRBP1 RRP12 RSL1D1 RSU1 RTCA RTCB RTN4 RTRAF RUFY1 RUSF1 RUVBL1 RUVBL2 RWDD1 S100A10 S100A11 S100A13 S100A16 S100A4 S100A6 SACM1L SAE1 SAMHD1 SAMM50 SAR1A SARM1 SART3 SBDS SCAMP1 SCAMP2 SCAMP3 SCARB2 SCCPDH SCFD1 SCFD2 SCOC SCP2 SCRIB SCRN1 SCRN2 SCYL1 SDF2 SDF2L1 SDF4 SDHA SDHB SDHC SEC13 SEC16A SEC22B SEC23A SEC23IP SEC24A SEC24B SEC24C SEC24D SEC31A SEC61A1 SEC61B SEC62 SEC63 SEH1L SEL1L SELENOM SEPHS1 SERBP1 SERPINB1 SERPINB6 SERPINE2 SERPINH1 SET SF1 SF3A1 SF3A3 SF3B1 SF3B2 SF3B4 SFPQ SFXN1 SFXN3 SGPL1 SGSH SH3BGRL SH3BGRL3 SH3BP1 SH3GL1 SH3GLB1 SH3GLB2 SH3KBP1 SHC1 SHMT2 SHROOM3 SIAE SIPA1L1 SKIC2 SKIC3 SKIC8 SLC12A2 SLC12A4 SLC16A1 SLC16A3 SLC1A5 SLC20A2 SLC25A1 SLC25A11 SLC25A12 SLC25A20 SLC25A24 SLC25A3 SLC25A48 SLC25A5 SLC25A6 SLC27A1 SLC30A7 SLC33A1 SLC35E1 SLC38A10 SLC39A7 SLC39A9 SLC3A2 SLC67A1 SLC7A5 SLK SLTM SMARCB1 SMS SNAPIN SND1 SNF8 SNRNP200 SNRNP40 SNRPA SNRPD1 SNRPD2 SNRPD3 SNTB1 SNTB2 SNW1 SNX1 SNX18 SNX2 SNX3 SNX5 SNX6 SNX9 SOD1 SOD2 SORBS2 SORBS3 SORD SPAG9 SPARC SPATS2L SPCS1 SPCS2 SPCS3 SPRYD7 SPTAN1 SPTBN1 SPTLC1 SPTLC2 SQOR SQSTM1 SRC SRI SRM SRP14 SRP19 SRP54 SRP68 SRP72 SRP9 SRPRA SRPRB SRRM2 SRSF1 SRSF10 SRSF2 SRSF3 SRSF5 SRSF9 SSB SSBP1 SSR1 SSR4 STAM STAMBP STAT1 STAT2 STAT3 STAU1 STIM1 STIP1 STK10 STK24 STK3 STK39 STMN1 STOM STOML2 STRAP STRIP1 STRN STRN3 STRN4 STT3A STT3B STX12 STX18 STX7 STXBP1 STXBP3 SUB1 SUCLA2 SUCLG1 SUCLG2 SUGT1 SUMF2 SUMO2 SUN2 SURF4 SWAP70 SYAP1 SYNC SYNCRIP SYNE1 SYNGR2 SYNPO SYNPO2 SZRD1 TACC1 TAF15 TAGLN TAGLN2 TAGLN3 TALDO1 TAOK3 TAP1 TAP2 TAPBP TARDBP TARS1 TAX1BP3 TBC1D1 TBC1D10B TBC1D15 TBC1D17 TBC1D2 TBC1D23 TBC1D2B TBC1D5 TBC1D8B TBC1D9B TBCA TBCD TBCE TBL1XR1 TBL2 TBL3 TCEAL3 TCERG1 TCF25 TCIRG1 TCOF1 TCP1 TCP11L1 TECR TEX264 TFG TFRC TGFB1I1 TGFBI TGM2 TGOLN2 THBS1 THRAP3 THUMPD3 THY1 TIAL1 TIGAR TIMM44 TIMM50 TIMM9 TIPRL TJP1 TKT TLN1 TLN2 TM9SF1 TM9SF2 TM9SF3 TM9SF4 TMED10 TMED2 TMED3 TMED4 TMED5 TMED7 TMED9 TMEM109 TMEM11 TMEM120A TMEM165 TMEM205 TMEM256 TMEM263 TMEM41B TMEM43 TMOD3 TMPO TMSB10 TMSB4X TMX1 TMX3 TNFAIP8 TNPO1 TNPO3 TNS1 TNS3 TOLLIP TOMM22 TOMM70 TOP1 TOP2B TOR1AIP1 TOR1AIP2 TP53BP1 TP53I3 TPBG TPD52L1 TPD52L2 TPI1 TPM3 TPP2 TPR TPT1 TRA2B TRADD TRAM1 TRAM2 TRAP1 TRIM16 TRIM23 TRIM25 TRIM28 TRIO TRIOBP TRIP11 TRIP6 TRMT10C TRPV2 TSFM TSG101 TSLIG3A TSN TST TTBK1 TTC1 TTLL12 TUBA1B TUBA1C TUBA4A TUBB TUBB3 TUBB4A TUBB4B TUBB6 TUBB8 TUBGCP2 TUBGCP3 TUFM TWF1 TWF2 TXN TXN2 TXNDC11 TXNDC12 TXNDC17 TXNDC5 TXNL1 TXNRD1 TXNRD2 U2AF2 UACA UAP1 UBA1 UBA2 UBA3 UBA5 UBA6 UBA7 UBAP2L UBASH3B UBE2F UBE2I UBE2L3 UBE2M UBE2N UBE3A UBE4A UBQLN1 UBR1 UBR4 UBXN1 UBXN4 UBXN6 UCHL1 UCHL3 UCHL5 UEVLD UFD1 UFL1 UFM1 UFSP2 UGDH UGGT1 UGGT2 UGP2 UMPS UNC45A UPF1 UQCRB UQCRC1 UQCRC2 UQCRFS1 UQCRH URI1 UROS USE1 USO1 USP14 USP24 USP5 USP53 USP7 USP9X UTP18 UTRN VAC14 VAMP3 VAPA VAPB VARS1 VASP VAT1 VAT1L VAV2 VBP1 VCL VCP VCPIP1 VDAC1 VDAC2 VDAC3 VIM VPS11 VPS13C VPS16 VPS18 VPS26A VPS26B VPS26C VPS28 VPS29 VPS33A VPS33B VPS35 VPS35L VPS36 VPS37A VPS45 VPS4B VPS52 VPS53 VTA1 VTI1A VTI1B WARS1 WASHC4 WASHC5 WASL WDFY1 WDFY3 WDR1 WDR11 WDR13 WDR43 WDR44 WDR5 WDR6 WDR77 WDR81 WFS1 WIPF1 WNK1 XPNPEP1 XPO1 XPO7 XPOT XRCC5 XRCC6 YAP1 YARS1 YBX1 YBX3 YES1 YIF1A YIPF3 YKT6 YLPM1 YWHAB YWHAE YWHAG YWHAH YWHAQ YWHAZ ZC3HAV1 ZC3HAV1L ZDHHC13 ZMPSTE24 ZW10 ZYG11B ZYX
Column: pnas.1710238114.sd01.xlsx-ATG5_Quiescent_Rates-Gene_names
Caption: in proteins over time (9–11). The kdegradation values were analyzed for 3,861 protein groups (**Dataset S1**)

Paper: PMC5715755 (part 1 of 2)
